Source: Rummagene, which extracts columns of genes from supplementary tables. Genes are given as human symbols even where the study used another organism, and not in the table's order.

Genes (52): ALB, AP3D1, APEX1, ARHGAP30, ARHGAP9, ATP13A1, CAD, CAND1, CAPN7, CDC16, CDK5RAP1, CDK5RAP3, COG8, CYB5B, DDX5, EML4, ENO1, ETHE1, FAHD1, FGD3, GATD1, HIP1R, IDH3A, IDH3B, IRF2BPL, ITGAM, ITGAX, LCN2, MED1, METAP2, NFX1, NHP2, PEPD, PHF5A, PIGQ, PLPBP, POLR2B, PRXL2B, RNASEH2A, RPL3, RPS26, SASH3, SLAIN2, SNRPD3, SYTL1, TAF6, TESC, THOC6, TPI1, USP9X, ZBTB24, ZMYM2
Column: EMS178742-supplement-Proteomics_Table_1.pdf-2-RPL30

Genes (54): AAK1, AKAP9, ANKFY1, ANKRD12, ANKRD44, APMAP, ASCC2, CARD11, CASP1, CDC42, CDK5RAP3, CPSF3, CRLF3, CTR9, EIF5B, EML3, ENO1, FASTKD4, GAS7, HBD, HELZ2, HMOX2, HTATSF1, IL16, IPO9, LPXN, MYCBP2, NRDE2, NUP62, PDLIM7, PITPNC1, PLPBP, POLR2A, POLR2B, POLR2I, PTPN12, PXK, RAC2, RACK1, RAN, RPS16, SAAL1, SAFB2, SAMD9, SH2B1, SRP14, SUGP2, TGFB1I1, TRIM22, TRMT112, USP19, USP4, WDFY4, ZBTB9
Column: EMS178742-supplement-Proteomics_Table_1.pdf-3-MDN1

Genes (53): ARCN1, ARHGEF10L, ARMC6, ARRB2, ASRGL1, ATP5PD, CASP7, CNP, DHRS1, DMXL2, DNM1L, DNM2, DUSP19, ETFDH, FCGR2B, FERMT3, GALK2, HDHD2, HERC5, HK3, IMPDH1, INF2, LDHD, LRRC57, METTL3, MON2, MTMR12, NCBP1, NCOR2, NFKBIA, NIBAN1, OCIAD2, PDCD6IP, PLSCR1, POLR2G, PPP2R5C, PPWD1, PREP, PSMD5, RABGAP1L, RABL2A, RASA4, RBCK1, RNF114, RPL32, RPS5, RPS8, STAT6, STIP1, SYNE1, THG1L, TMEM214, ZFYVE26
Column: EMS178742-supplement-Proteomics_Table_1.pdf-8-SH3GLB2

Genes (53): APEX1, ARF6, ATRX, CAND1, CAPNS1, CCT3, CDC42, CEP192, CFHR4, CSDE1, DYNC1LI1, DYNC1LI2, EIF2S3, EIF3CL, FHIP2A, GCFC2, GGNBP2, GMPR2, HNRNPR, IL7R, IMPA1, INTS6, IPO9, KDM2A, KPNA1, MANBA, MRNIP, MRPS18A, MVP, NCF2, NOA1, NR4A1, NR4A2, PCBP1, PLEC, PPP4C, RANBP2, REPS2, RGPD3, RPL4, RPS20, SMARCA5, SMG1, SPOUT1, SYNCRIP, TNPO1, TRUB1, TTLL12, UTP6, UTRN, VPS8, VWF, YDJC
Column: EMS178742-supplement-Proteomics_Table_1.pdf-10-ZC3HC1

Genes (53): ACSL4, AIMP2, ATF7IP, ATXN10, AUP1, BIN1, BIRC6, CD2AP, CPNE3, CUL3, DCTN4, DDX6, DIAPH1, DYNC1H1, ETFA, ETHE1, FNTA, GNL2, IPO5, KPNA4, MRRF, MTR, NCAPH, NME7, OGDH, PDIA6, PFDN5, PLCG1, PMVK, PRPF6, PTBP1, RANBP2, RANBP3, REL, RGPD3, RGPD6, RPF2, RPS5, SH3BP1, SH3GLB2, SLC15A4, SMARCA5, SMC5, TLN1, TNPO1, TNPO2, TPR, TRADD, TRIM28, TRPV2, UBOX5, ZCCHC3, ZNF699
Column: EMS178742-supplement-Proteomics_Table_1.pdf-12-PLEC

Genes (53): ACTL7A, AHNAK, ALDH9A1, ARHGAP45, ARIH1, BRAT1, CCT7, CDC27, CEP41, COG4, CPNE2, DNAJA2, ECPAS, EIF2AK1, EIF2S1, ETHE1, FERMT3, FLYWCH1, GLMN, HBB, HS1BP3, IDH3A, ITPRIP, LDAH, LRBA, LRRC57, LSM7, MARCHF5, METAP1, MFF, NDUFV1, NFS1, PDCD6IP, POC5, PTBP1, PTPN7, RIMBP3B, RLF, RPS28, SLC25A6, SPTBN1, SRPRA, STXBP2, TAP2, TBC1D5, TBCK, TPM4, VEZF1, ZBTB7A, ZMYND19, ZNF267, ZNF624, ZNF786
Column: EMS178742-supplement-Proteomics_Table_1.pdf-13-COG2

Genes (53): AKAP13, API5, ARHGAP4, ARHGAP9, ARL11, ATP13A1, CAT, CEP152, DDX55, DIAPH1, DOCK8, DR1, DRAP1, DYNC1H1, EDC4, ELP1, EPHA4, ERI3, FERMT3, FYCO1, GGPS1, GTF3C5, MBD1, NCAPD3, NELFCD, NUDCD1, PDS5A, PRKD1, PRKD2, PRKD3, QKI, RASGRP4, RELB, RFC4, RNGTT, RPS14, RPS15A, SAFB, SECISBP2, SH2D3C, SORD, TBCK, TIMM17B, TMEM154, TSPAN32, UBE2O, USP28, VTA1, WDR59, ZBTB1, ZNF428, ZSWIM9, ZW10
Column: EMS178742-supplement-Proteomics_Table_1.pdf-14-MBD1

Genes (53): ABR, AFG1L, ANXA7, AP1G2, ARFGEF2, ATAD2, ATAD2B, ATP5F1A, BOP1, BRF1, CCT3, CD180, CD79A, CDK5, CTU1, DDX24, ECHDC1, ECPAS, EIF3I, EIF3K, FAM114A2, GART, GNPAT, HERC2, HIP1, HPS3, KPNA4, LAS1L, MAP2K1, MAP2K2, MAP4K1, MCM6, MOB3A, N4BP1, OSBPL9, PIGQ, RANBP2, RASA2, RNF214, RPL11, RPS26, RPS3A, SERPINB6, SMG8, SRP9, STAT1, STK11IP, UBE2Z, USP32, USP9X, USP9Y, VPS18, WDFY4
Column: EMS178742-supplement-Proteomics_Table_1.pdf-15-PEX1

Genes (54): ACAT2, ALDH7A1, ANKFY1, APAF1, APRT, BTLA, CASP10, CCR6, CLGN, COG3, CTNND1, CUX1, DDX50, DIAPH1, DNAJC13, FPGT, FTO, GSTCD, INTS8, ITPA, LRBA, LRRC40, MAP3K20, MSRB2, MTAP, NCDN, NCF2, NDUFA5, NUP160, PDXDC1, PHF1, PML, POLD3, PRKCQ, PSMC2, RASSF4, RNMT, RPL14, RPS2, RPS6KA1, RXRB, SEC14L1, SENP8, SEPTIN1, SHC1, SLFN14, TEX10, TNIP2, TRAPPC10, UBE2M, UBXN6, URB2, VTA1, ZNF644
Column: EMS178742-supplement-Proteomics_Table_1.pdf-16-COPB1

Genes (53): ATP1A1, ATRX, BCAS3, BTAF1, CARS2, CMYA5, CTBP2, CTBS, CYC1, DCAF5, DDX46, DENND10, EIF4G2, EMC4, FHIP2A, GAPVD1, GCA, GPAT3, LIMD1, LRCH3, LRSAM1, MRPL38, MTR, MYO1G, NAE1, NT5DC1, NUP155, PDHA1, PLA2R1, PRKCA, PRKCB, PRKDC, PUF60, QRICH1, RAE1, RAVER1, RFC2, RGS3, RPL11, RPL7, RPS14, RXRA, RXRB, SERPINB8, SERPINB9, STAT6, SUPV3L1, TBC1D10C, THOC3, VPS53, XPO5, XPO7, ZNF428
Column: EMS178742-supplement-Proteomics_Table_1.pdf-17-ATP6V1B2

Genes (53): ADH5, AGAP2, AHSA1, ARHGAP25, ARIH2, ATM, BRAT1, CLTC, COIL, COPB1, CSE1L, DNM1L, DOCK5, GLE1, HERPUD1, IDH3A, IPO5, IPO7, IPO8, ITPR1, ITPR2, ITPR3, KDM6A, LIMD1, LRRC47, MED23, MRPS30, NBAS, NELFCD, NFIC, NUDT16L1, PITPNM1, PLBD1, POLR2A, POLR2D, PPID, PRKAA1, PRPF38A, PTGES3, RAB4A, RASGRP2, RING1, RNF31, SHOC2, SMC3, SPECC1, USP9X, VPS13A, WNK1, XPO5, YWHAQ, ZC3H7A, ZNF512
Column: EMS178742-supplement-Proteomics_Table_1.pdf-18-WDSUB1

Genes (53): AHDC1, ARHGAP4, BMP2K, CASP1, COG1, DICER1, DLG4, EIF3F, FBXO11, GCN1, GPX4, HADHB, HBB, HNRNPUL1, IPO11, IPO13, IQGAP1, IRF9, LAS1L, MATR3, MRI1, MYO9B, NEK9, NKRF, OAS3, PDCD4, PDCD6IP, PLA2G15, PLAA, PTPN23, RIC8A, RPL3, RPL37A, RRBP1, RRP12, SEPTIN1, SMCHD1, SNX18, SP3, TPT1, TREM1, TRIM22, TRIM24, TRMT1, TSLIG3C, TTC4, UBA3, USP48, VWA8, WDFY4, XIAP, ZNF276, ZNF280C
Column: EMS178742-supplement-Proteomics_Table_1.pdf-19-GCDH

Genes (53): ACSL3, ANKRD13A, ANKRD50, ATG4C, BCCIP, CAD, CAND1, CCNL2, CCT7, CD4, CSE1L, DAZAP1, DDX17, DDX19B, DDX60L, DYNC1H1, EARS2, EEIG2, EIF3I, ELAC2, ERN1, ESYT1, FRYL, GAB2, GPATCH1, GSTCD, HNRNPK, HNRNPL, INPP5D, IRF1, JMJD7, KANK1, LPP, MDN1, MED24, NFX1, PCMTD2, PDCD11, PEPD, PES1, PLEKHO1, PLXNB2, STUB1, SUPT6H, SYNE1, TBC1D2B, TMA16, TNFAIP2, TRIOBP, USP34, VPS35L, YDJC, ZC3H13
Column: EMS178742-supplement-Proteomics_Table_1.pdf-20-DDX19A

Genes (52): ANXA7, APEX1, ARFGEF1, ARFGEF2, ARHGEF6, ATXN10, BOP1, BRAP, CAMK2G, CAP1, CCDC97, CCT3, CTCF, CXorf38, CYP20A1, DOCK7, DOK1, EIF2S3, EXOC2, EZH1, FRY, GIMAP1, HBD, HNRNPF, INTS12, KAT8, MED17, METAP2, NOL10, NOP56, NPM1, PHF12, POLRMT, RING1, RNF2, RNF214, RPA1, RPA3, RPL18, RSF1, SRD5A3, SRRT, TANGO6, TCEA2, TEPSIN, UBE2V2, UBE2Z, UBE4A, WAPL, WDR43, XPO1, ZNF276
Column: EMS178742-supplement-Proteomics_Table_1.pdf-22-APOBEC3G

Genes (53): AAR2, ABHD5, AHCYL1, ALPK1, ANAPC4, ARL6IP4, BLMH, CAMK4, CASP7, CCR7, CCT7, COQ8B, CTC1, CTSW, CXXC1, DR1, EFL1, EPB41, EPB41L3, EXD2, FYCO1, GMPR, GMPS, HERC4, HMCES, KMT2D, KPNA3, LRRK2, MED16, MYO1G, NOP2, NOP58, NPEPL1, NUP160, PAX2, PIGH, POLR2A, PRAF2, PREP, RPL14, RPL8, RPS20, RPS3A, SAMHD1, SAR1A, SP4, TCAF2, TRABD, UBAP1, UHRF2, XPO5, ZYG11B, ZZEF1
Column: EMS178742-supplement-Proteomics_Table_1.pdf-24-VKORC1L1

Genes (54): AFMID, AGPS, AIP, AP2A1, AP2A2, CBX6, CCNT2, COG4, COPG1, CUL5, DECR1, DHX30, DLG1, EPRS1, FKBP8, GLYR1, GMIP, HARS2, HUWE1, IDH3G, IQGAP1, LGALSL, LIMD1, MAP2K3, MAP3K2, MAP3K3, MCM6, MDN1, MIOS, MROH1, MRTFA, MTFR1, ODF2, PEPD, PGP, PI4KA, PRKCD, PRKCQ, PRR14L, RABGGTA, RFC3, RNF40, STAT6, TLN1, TRANK1, TRRAP, TYMP, UBR4, UFL1, UQCRC1, USP13, WDR11, WDR89, ZRANB2
Column: EMS178742-supplement-Proteomics_Table_1.pdf-25-KMT2C

Genes (54): AK2, AP3M1, ATG3, COPS7A, CXorf38, DDX5, DIAPH1, DYNC1H1, FARSB, FASN, FGD2, FLOT2, GAS7, GBP5, GCN1, GNAI2, GNAS, GPC1, INTS2, LRRK2, MICAL1, MYO9B, NIBAN1, NLRC3, NUDT2, PCBP2, PDE12, PEBP1, PI4KA, PITRM1, PPP2R1A, PPP6R2, RAB3GAP2, RFC5, RHPN2, RPA2, RPL11, RPS14, SEC24C, SENP6, SERPINB8, SF1, SGF29, SNRNP200, STAT3, SUCLG1, TMF1, TRMT2A, TSLIG3C, TTC39C, UFL1, VKORC1L1, WDR11, ZC3H11A
Column: EMS178742-supplement-Proteomics_Table_1.pdf-26-LANCL1

Genes (52): ADGRG1, APBB1IP, ARHGAP30, CASP9, CCT5, CHUK, COPB1, DDX17, DENND4B, DOCK9, DOP1A, DPYD, DTWD2, EFL1, EHD4, EPS15L1, F13A1, FLNB, FLYWCH1, FRYL, L3HYPDH, LUC7L, LUC7L2, MED14, MRPL21, MTMR3, NCBP1, NUP98, PDCD4, PRKCA, PRKCB, PTGDR2, RARA, RBCK1, RFC2, RGS19, RNF20, RPLP0, SERPINB9, SH3BGRL2, SOS2, SRGAP2, SUMF2, TGFBRAP1, TPP2, TRMT2A, UBAP1, UBE3C, VPS16, ZDHHC18, ZEB2, ZYX
Column: EMS178742-supplement-Proteomics_Table_1.pdf-28-AP1G2

Genes (54): AIMP2, ANKFY1, APBB1IP, ASRGL1, BLTP3B, CCAR1, CENPC, CIAO1, DCTN2, DDX54, DIAPH2, DPP9, EIPR1, FCHO1, FKBP8, GNL3, HDLBP, HEATR5A, HERC2, HUWE1, IGFBP5, IKBKB, INTS15, IPO5, IPO7, LAMTOR5, LYPLA2, MAP4K1, MCM3, NSUN2, NUP160, NUP205, NUP50, PPIP5K2, PPTC7, PRPF19, RACK1, RBM26, REL, RGP1, RPLP0, RPS12, SF3A3, SNX6, SPTAN1, TBCB, TP53BP1, TRAF6, TRAPPC10, TRIM14, TYK2, UPF1, USP28, ZNF12
Column: EMS178742-supplement-Proteomics_Table_1.pdf-29-CAND1

Genes (51): ACTN4, ACTR5, ANKRD17, ANXA7, APOOL, BLK, BORCS6, BRAT1, BTK, CASP1, CHTF18, COMT, COPG1, CPT1A, CSTF2, CTSH, DLAT, DLD, DMXL1, DNAJC11, DPYD, ESYT2, FHL2, FOXP4, FXR2, GCLC, GLS, GRWD1, HK3, INTS13, KCNAB2, KMT2D, MAPRE1, MPP7, MYO1G, NAA10, NOP58, PALD1, PHF23, POLR2A, PPP1R21, PTBP3, RALBP1, RALGAPB, RPTOR, SFXN4, SLFN5, TNPO1, VWA5A, WDR6, ZNF267
Column: EMS178742-supplement-Proteomics_Table_1.pdf-30-ZNF143

Genes (51): ADK, ARID2, BLTP3B, CBR3, CLASP2, CNN2, COPB1, COPS7B, COQ8A, CYBB, DIS3L, DMXL1, DNTTIP1, DOCK11, EIF2B5, ELAC2, EPX, ERCC2, EXOC6B, FMR1, GNL3, HAGH, INPP5D, IPO4, KLC1, KTN1, LANCL2, MAST2, MPO, MRPS31, NBEAL2, NSL1, NUP133, PLAA, PLEKHA2, PLP2, PTPN6, RANGAP1, RCHY1, RPL37A, RPS26, SMAD2, SRPK1, SRPK2, STAT2, STRBP, TRRAP, TSLIG2, VAPB, VPS18, ZYX
Column: EMS178742-supplement-Proteomics_Table_1.pdf-31-RBKS

Genes (52): AARS1, ACSL1, ACSL3, AKNA, AP5B1, APBA2, ARHGAP27, ARID4A, ARID4B, ATG7, CD8A, DNMT1, EFL1, FAM168B, FBXO11, FHL2, FLII, G6PC3, GET3, GOT1, HNRNPL, IDH3A, IPO5, KDM2A, MINDY1, NAA25, NBEAL2, OGT, PDS5A, PDS5B, POLR2A, PREP, PRKCB, RIN2, RNASEH2B, SAMM50, SH3TC1, SIT1, SP4, SRGAP2, SYMPK, TAF6L, TAP2, TBCEL, TLN1, TLR2, U2AF1, UBE2L6, UTP20, VPS26C, XPO1, ZYX
Column: EMS178742-supplement-Proteomics_Table_1.pdf-32-TNRC6C

Genes (53): ADAR, ALDH3A2, ALKBH4, AMDHD2, AP3D1, ARCN1, ARL1, CDYL, CHMP5, COPA, CPSF2, CTU1, DDX46, DIS3, EEFSEC, ELMO1, GCN1, GRK6, GSTK1, HELB, HERC4, IPO5, IRF2BP2, IRF2BPL, JAK1, MAN2C1, METTL3, MSH6, NELFB, NELFCD, OSBPL10, PHF20, PLD4, PRPS1, PUM1, PUM2, RACK1, RHOT1, RNASEH2A, RPS4X, SIPA1, SLC25A1, SMCHD1, SPOUT1, SPTAN1, SPTBN1, SRRM2, TAP1, TIPRL, UBE4A, UNC45A, URB2, UTRN
Column: EMS178742-supplement-Proteomics_Table_1.pdf-33-GHDC

Genes (51): AGFG2, ANO6, ATP2A2, ATP2A3, BCAT2, BRAP, CARD9, CCAR2, CDK5RAP3, CLASP1, COPS6, CRBN, DDX19A, FCF1, FTH1, GATAD2B, GBP4, GMEB1, GSS, HELZ, IL2RB, IQGAP2, IVD, MGA, MICOS10, MON2, MYO1G, NFIC, NHLRC2, NUDT5, PAXIP1, PI4KA, PLEKHF2, PRPF40A, RAB18, RAP1GDS1, RASAL3, RBM22, RIPOR1, SEMA4D, SH3GLB2, SLK, STING1, STK24, SUCLA2, TATDN2, TLN1, TRIM5, TRIO, ZDHHC24, ZFYVE16
Column: EMS178742-supplement-Proteomics_Table_1.pdf-34-UBE3A

Genes (54): ARPC1B, CAMK1D, CSDE1, DDX41, DOK2, ELP2, GDPD1, GNB1L, GRK2, GRK3, HDLBP, HTATSF1, IFI16, LAGE3, MEPCE, MTHFD1L, N4BP2L2, NTPCR, NUDCD2, NUP98, OVCA2, PDS5A, PFKP, PID1, POLR3E, PRKDC, PRRC2B, RAD50, RIN3, RPAP1, RPL18A, SIRAL2, SKI, SMARCC1, SRRM2, STIP1, SUPT6H, SYMPK, TBC1D4, TECPR1, THADA, UBA1, UQCRC2, USP34, USP9X, USP9Y, UTP18, VDAC2, WBP2, WDR81, ZC3H13, ZDHHC4, ZMYM2, ZNHIT3
Column: EMS178742-supplement-Proteomics_Table_1.pdf-35-ACO2

Genes (54): ADCY7, AKAP11, ARHGAP45, CD4, CDKAL1, COG3, CTSW, CUL2, DDX1, DHCR24, DHRS13, DOK3, ECHS1, FGD3, GART, GDPGP1, GIMAP2, HECTD1, IBA57, IMPDH1, IMPDH2, IPO7, LENG8, MACF1, MICAL1, MYCBP2, NFXL1, NPLOC4, NSD3, OSBP, OTUB1, PAPOLA, PAPOLG, PARP1, PDE5A, POLA1, PRKCH, PTPN23, PWP1, RPL11, RRP8, SBF1, SEC24D, SNUPN, TBL2, TEP1, TLN1, TOP2B, TRIM56, TRPV2, TYK2, XPO1, XRCC4, ZFP64
Column: EMS178742-supplement-Proteomics_Table_1.pdf-37-VPS50

Genes (53): ACAT2, ANKRD27, APPL1, ARHGAP17, ARHGAP4, ATM, CCT3, CNOT9, COPG2, CPSF4, DNAJA2, DNM2, EDRF1, EP300, FASN, FASTKD1, FHL1, FLII, HSPA4, IKBKB, ITPR1, KANSL1, KDM2A, KIF13A, METTL16, MRPL3, NLRP1, PDS5B, PIK3C2B, PIK3CD, RAB18, RASA2, RAVER1, RGS14, RIN3, ROCK1, ROCK2, RPS12, RRP12, SAAL1, SIRAL1, SMARCC1, SMARCC2, SMC5, TBP, TOR1AIP1, TRIM56, TUT7, UBXN11, UNC13D, VPS11, WDFY3, ZFP36
Column: EMS178742-supplement-Proteomics_Table_1.pdf-39-ZMYM3

Genes (53): ABI1, ABRAXAS2, ACACA, AGO1, AGO2, AGO3, AGO4, AIMP2, ANKFY1, APAF1, APPL1, ARFGEF1, ATG7, BRPF1, BTK, CAP1, CDK13, CHORDC1, CRYZ, CSK, DHRS4, DIS3L2, DNM1L, DPF2, FHIP2A, FHL1, FLNA, INPP5B, KPNA4, LARS1, MRPL14, PDCD4, PDHA1, PDLIM5, PIKFYVE, PITPNM1, PLXNC1, RANGAP1, RBM39, RIGI, RRP12, SCYL2, SERPINB2, SLC25A4, SLC25A5, SPAG9, SQSTM1, SURF4, TNPO1, UBR4, USP48, WAPL, ZBTB1
Column: EMS178742-supplement-Proteomics_Table_1.pdf-42-TRIM27

Genes (53): ACLY, AGL, ANKRD27, ANKS1A, APOBEC3C, ASPH, CHD3, CYRIA, DENND4C, DNAJC13, EPRS1, GIMAP7, GLE1, GOLGA2, HAAO, HDGF, IFI16, KMT2A, LRRK2, METAP2, MX1, MX2, NAPRT, NIBAN2, NUBP2, NUP160, PCMT1, PIK3CD, PLAAT4, PLEC, PMS2, PRKCI, PTK2B, RABGEF1, RPLP0, RPS2, RPSA, SMARCD2, SND1, THNSL1, TRIM14, TRIM25, TRIP12, TTC33, U2AF2, USP24, VIRMA, VPS4B, WDR1, WDR59, ZBTB7A, ZC3H11A, ZC3HC1
Column: EMS178742-supplement-Proteomics_Table_1.pdf-44-ZMYM3

Genes (52): AP2A1, AP2A2, CDCA7L, CEP85, CHMP6, CTSB, DBT, DGKG, DOCK2, FHOD1, FLNA, GBP5, GEMIN4, HEATR6, HERC3, HGH1, HNRNPH2, HNRNPK, HSH2D, KIF1C, KPNA6, LRRK2, MYH9, MYO1G, NEXN, NOP56, NSF, NUP153, PPOX, PRKCA, PRKCB, PSMD5, PTPN6, QRSL1, RNF213, RPSA, SAMM50, SCAI, SF3A3, SMC1A, SPTB, TBC1D10A, TBC1D24, TLN1, TRAF2, TRIM28, UBA7, USP9Y, VCL, YWHAZ, ZFR, ZYX
Column: EMS178742-supplement-Proteomics_Table_1.pdf-45-AAK1

Genes (53): AP2A1, BEND3, CHFR, CLIC6, CNOT1, CPSF2, DICER1, EHD1, EPB41L3, EPRS1, FASN, GIMAP8, GSPT1, HNRNPK, HSP90AA1, HSPA1B, HSPA6, IFT27, IQGAP1, ITGB8, ITSN2, LRPPRC, MALT1, MED6, MPHOSPH8, MTA2, MYO1F, NAPA, NDUFA10, NMD3, NUP205, NUP98, OXCT1, PACS2, PFKL, PRPF38A, RAP1GDS1, RIPK1, SCFD2, SEC31A, SERPINB6, SETDB1, SRI, SRP54, TNPO1, TRIM38, TUT4, TXNRD2, UBE2M, VMAC, ZC3HC1, ZFR, ZW10
Column: EMS178742-supplement-Proteomics_Table_1.pdf-48-SART3

Genes (51): APEX1, ARHGAP45, ARHGAP9, ARRB2, ATM, BAG5, BANK1, BANP, BIN2, BLMH, CAP1, DGKA, EML2, EPX, FLNA, FLNB, FLNC, FNBP1, GCLM, HDLBP, HEATR6, HYOU1, MBNL1, MON2, MXI1, NBAS, NOTCH1, PAN3, PELI2, PHF10, PLXND1, PPP1CA, PSMD1, RBM22, RCSD1, RIOX1, RNF40, RUVBL1, SCAF4, SCP2, SCYL3, STAT5A, STAT5B, STK24, SYTL4, THUMPD3, TLN1, TRIM21, UBE2O, UBE3B, WAPL
Column: EMS178742-supplement-Proteomics_Table_1.pdf-49-MRE11A

Genes (53): AKAP1, ANKRD27, ARID1A, ARID1B, BTAF1, CASP1, CRLF3, DFFB, DGKA, DUT, EDC4, EML4, EPB41L2, EPHA4, EVI5, FERRY3, FGD2, G3BP1, HNRNPDL, HNRNPL, ILKAP, INPP5D, ITPR3, KBTBD11, KCNAB2, MRPL44, OAS1, PDS5A, PRKCA, PRKCB, PSME4, PSMG4, PTPN11, RAB43, RACK1, RBM19, RNF213, RPL27A, SETD1A, SETDB1, SLFN5, STIP1, STXBP3, TECR, TMT1A, TRAF6, TTC39C, USO1, VPS39, WASF2, ZC3H4, ZMAT2, ZNF221
Column: EMS178742-supplement-Proteomics_Table_1.pdf-51-GIMAP4

Genes (54): ADCY10, AFTPH, ANKS1A, ARHGEF2, CYFIP1, DISC1, EEF1E1, EGR4, EIF3L, ESYT1, FASN, FBP1, FKBP2, GNB2, GPCPD1, HNRNPA3, IDH3B, IVD, KDM4C, LANCL2, LIMS1, LIMS2, MCM3AP, MCTP2, MEPCE, MTA1, MYO1G, NAA25, PABPC1, PABPC4, PCIF1, PLOD3, PNPLA7, PPOX, PSTPIP1, PUS3, RABGGTA, RNASEL, RNF213, RNF40, SCLT1, SLC25A20, SPATA2, STAM, TCP11L2, TEP1, TEPSIN, THADA, TLN1, TLR2, TNFAIP2, TRIM22, UBASH3B, XPOT
Column: EMS178742-supplement-Proteomics_Table_1.pdf-53-ZYX

Genes (54): ADGRG4, ALDH9A1, ANXA1, ARAF, ARHGAP35, BLTP2, BOD1L1, C1orf35, CASP4, CCDC88B, CCT2, CDC37, CUL4B, DAZAP1, DGKZ, DYNC1H1, EHMT1, EIF4G2, EPPK1, ERCC1, ERH, HK1, HP1BP3, KLHDC3, LARS1, LMNA, METAP2, MRPL39, NEK6, NIPBL, NSA2, NUP85, PHGDH, PRKDC, RARS1, RNF7, RPA4, SDHA, SERPINA1, SLC25A4, SLC25A6, SMARCC1, SYNJ1, THEMIS, TSPYL1, UBA6, UBR4, USP5, WDFY1, WDR1, XPO1, ZMYM3, ZNF189, ZNF512
Column: EMS178742-supplement-Proteomics_Table_1.pdf-54-MED17

Genes (53): AP3B1, CCT4, CCT7, CHST11, CIAO2B, COMT, CRBN, CRIM1, CRYBG3, DNAJC13, DOP1A, EIF2S2, GBF1, GNAI2, GNL1, GOLGA2, GOLGA8K, HNRNPLL, KBTBD4, KLC1, KLC4, LANCL1, LMNB2, MIB2, MLLT1, MRM3, MVK, MYCBP2, MYO1G, NISCH, NUB1, NUP155, NUP88, PADI4, PDCD6IP, PDP1, PHKB, PPIG, PREX1, PSMA5, RDH14, RGS14, RILPL1, RNF213, SARS2, SGTA, SMPD4, SRRT, TBC1D9B, TFB2M, TPP2, XRCC1, ZNF408
Column: EMS178742-supplement-Proteomics_Table_1.pdf-55-CPNE8

Genes (54): ALDH1L2, ANKRD17, ATXN10, C11orf68, CHD4, CLASP1, CMPK2, CNDP2, COPS6, CYFIP1, CYFIP2, DOCK5, DYNC1H1, ELP4, ESRRA, ETFB, FHOD1, FLII, GAPVD1, GRPEL1, IQGAP2, LSP1, MAP3K20, MBNL1, MBNL2, MICAL3, MRPS12, MTHFD1L, MTR, NCAPD2, NEDD9, NME2, NVL, OCIAD2, PARP1, PGPEP1, PLEKHO2, PNPLA2, PRMT2IP, RABGAP1, RELA, RILPL2, RIN1, RPUSD2, SKIC3, SNRPF, SNX4, SPG11, USP24, USP9X, USP9Y, VCL, VWA8, ZAP70
Column: EMS178742-supplement-Proteomics_Table_1.pdf-56-CRIM1

Genes (53): ARF4, ARHGEF1, ARMC1, BLNK, CERT1, CHERP, CNOT2, CRYBG3, CTSC, DCP2, DYRK1B, EED, EEFSEC, EHBP1L1, EIF2A, FRYL, GOLGA3, GTF2I, LPCAT2, LSP1, MACROD1, MYCBP2, NFATC3, NUMA1, OSBPL1A, OTUB1, PCK2, PGM2, PHKB, PLSCR1, POP1, PPM1G, PPP1R9B, PPP4R2, PRKCQ, PRKD2, R3HCC1, RABGGTA, RBM12B, RFTN1, RNF40, SRP9, SRPRB, SRSF1, SSH1, TANC2, THADA, UBA2, VPS11, VPS4A, ZBTB14, ZNF331, ZZEF1
Column: EMS178742-supplement-Proteomics_Table_1.pdf-58-NFKBIB

Genes (54): AHCYL1, ANKRD54, ARHGAP30, CPSF4, DDX60, DDX60L, DNAJC13, DPP3, DTX3L, DYNC1LI1, EIF3E, EPG5, EXOC7, FCHO1, FGD3, FLII, FNDC3A, FOXJ2, GCN1, GCOM1, GIGYF1, GMIP, GPS1, HEATR6, HECTD3, HINT3, INPPL1, LRBA, LRCH3, LRCH4, LRPPRC, MATR3, NIPBL, NPLOC4, PCK2, PKN1, PKN2, PRMT9, RECQL, RPS12, RUFY1, SEC22A, SETD1A, SGF29, SMARCC2, TEP1, THUMPD3, TMED8, TMPO, TOP2B, TRIM28, TTF2, USP34, ZMYM2
Column: EMS178742-supplement-Proteomics_Table_1.pdf-59-PPIH

Genes (54): ABCB8, ACTR5, ADA2, ANK1, AQP3, ATAD3B, BRAT1, CDC42BPB, CDK9, COPA, DHX38, DSTN, ERI1, EXOSC10, EXOSC6, FMNL1, GTF2A2, HEATR3, HNRNPM, KARS1, KDM2A, LRPPRC, MGLL, MRFAP1, MYH10, PCIF1, PDE3B, PKM, PLEC, PLPPR2, PPA1, PPP2R1A, PREX1, PRKAR2B, PTK2B, RECQL4, RERE, RNF114, SART1, SCLY, SEC24D, SLC27A1, SPART, STAG2, SWAP70, SYTL3, SZT2, TFCP2, TREML1, UPF2, WRNIP1, ZNF598, ZNF780B, ZNF84
Column: EMS178742-supplement-Proteomics_Table_1.pdf-60-AP5Z1

Genes (50): ABCF2, ALDH9A1, ANKRD44, AP1G1, ARL8B, CDK4, CIAPIN1, CRBN, DRG2, EGLN1, EIF1AD, EIF4E3, ELAC2, GAR1, ITPRIP, KDM1A, MACF1, MAEA, MBNL1, MBNL2, MGA, MYO1G, NLRP1, NUP205, PDXDC1, PIK3AP1, PLAA, PPP2R1A, PRKAR2A, PRKDC, PSMD3, PSMD4, RCBTB1, RPL8, SBF1, SETD1B, STAC3, TBC1D24, TDRD7, TIPRL, TNFAIP8, TOMM70, TRAF3IP3, TSLIG3B, UBA1, UNC45A, USP24, USP34, VAT1, ZNF628
Column: EMS178742-supplement-Proteomics_Table_1.pdf-62-GNA13

Genes (53): ACTRT1, AKR1C3, ARHGAP24, ATAD2, BECN1, CNOT12, DGKA, DHRS7, DNPEP, ERCC5, FBL, FBXW5, FECH, FERRY3, GBP3, GRB2, HIRA, HUWE1, INTS13, INTS9, JARID2, KDM3A, METAP1, MTOR, NLRP1, OXSM, PARG, PDLIM2, PECR, POLD1, RAB27A, RBPJ, RIPK3, RNF113A, RPS8, SEPTIN1, SIRT1, SMG1, SNRNP200, SPG11, SPG7, SURF2, TOP2B, TWF2, TYMP, UBA3, UPF1, UTP15, VPS51, WDR45, WDR45B, ZAP70, ZHX3
Column: EMS178742-supplement-Proteomics_Table_1.pdf-65-GTF3C2

Genes (52): ABCF1, ACAA2, ACLY, BRAT1, CAPN2, CASP1, CBL, CCDC93, CDKN1C, CIAO3, CTC1, CTCF, DNMT1, DOCK2, DPYD, E2F8, EED, FBXO30, GANAB, GIGYF2, GLS, HDAC3, HECTD4, HNRNPL, ITCH, JAK1, KARS1, KCTD12, KDM3A, LUC7L3, MEFV, MKI67, MTARC2, NTN5, POLA2, POLR1A, RAC1, RAC2, RANBP2, RIOK3, SBF1, SEPTIN1, STAT3, SYNE1, TARS2, TES, THOC7, TPR, TTLL12, UBA1, UBR1, UPF1
Column: EMS178742-supplement-Proteomics_Table_1.pdf-66-SBF1

Genes (54): ACAA1, ACAP1, ADCY7, ANAPC5, ANP32E, ARHGEF40, ARV1, ATF7IP, CLTC, DAZAP2, DNA2, DOCK7, EIF5B, EPRS1, EXOSC1, FYTTD1, GLIPR2, HCFC1, HSP90AA1, IL7R, INPP5D, KAT6A, KBTBD11, KDM3B, MCM3AP, MCMBP, MYO1F, NEURL1, NSUN5, NUP188, PIAS1, POU2F2, RABEPK, RBPJ, RDH14, RECQL, RNF2, RNF25, RPS27A, SCAPER, SCRN3, SDCBP, SLC7A6OS, TDRD3, TRIO, TRPM7, TXNDC5, UNK, UTRN, ZMIZ1, ZMYM4, ZNF267, ZNF516, ZNFX1
Column: EMS178742-supplement-Proteomics_Table_1.pdf-69-SUGP2

Genes (54): ALDH1A1, AP2A1, ARL6IP6, ATP6V1B2, CHD9, CKAP5, COPA, COPS4, CPNE1, CUL4A, CUL4B, DAGLB, DDX42, DOCK11, ERCC2, GAPVD1, GIT1, GIT2, GNL3L, IARS1, IKBKE, INTS4, LETM1, LRMDA, LYPLAL1, MIEF1, MYO1F, OPA1, PCCA, PDCL3, PHKB, PLCG2, PPP2R1A, PPP6C, PTPRC, RABEP2, RAD18, RESF1, RFX5, RO60, RRAGA, RRP8, SAMHD1, SIPA1, SNU13, SNX9, STK38, TATDN1, TCF25, THOC6, TTF2, UBXN6, USP24, ZBTB7A
Column: EMS178742-supplement-Proteomics_Table_1.pdf-71-UBE2G2

Genes (53): AAAS, ADNP, APRT, ARHGAP30, ARHGAP45, ATG3, ATP6V1A, BAG5, CAMLG, CELF1, CELF2, CFLAR, CHAMP1, CHORDC1, DCUN1D4, DEAF1, DLD, DNAJC7, EIF2AK4, FASN, FLII, FLNA, GATD1, GCN1, GEMIN4, GIPC3, GNB1, HNRNPH1, ILK, ITPR1, KIF2A, LPP, MATR3, MYOF, NADSYN1, OPTN, PAPOLG, PARP1, PDIA3, PGK1, PHF6, PLEKHF2, PPP6R2, RASGRF2, RHOF, RINL, SLC25A19, STXBP2, TGFB1I1, USP7, VPS13C, ZC3HAV1L, ZZEF1
Column: EMS178742-supplement-Proteomics_Table_1.pdf-72-GIT2

Genes (53): ALDH6A1, ANXA6, ARHGDIB, ATP2A2, ATP2A3, ATXN7, CEP57, CERK, CHD4, CMPK1, CTC1, CUL9, CUTA, DMXL1, EPC1, FES, FGL2, GCLC, GLYR1, GPX4, GRWD1, GSK3A, GSK3B, GTF3C1, HCCS, HIKESHI, HIPK1, HSP90B1, IFIT1, IRAK3, ITPRIPL2, KMT2E, MRPS18B, NCF1, NCOR1, NFRKB, NPAT, OASL, PTRH1, RNF213, RPL8, SARS2, SEC23A, SP100, SP110, SPOUT1, STK17A, TAF5L, TCEA3, THTPA, TMEM209, VAV1, WDFY4
Column: EMS178742-supplement-Proteomics_Table_1.pdf-73-USP7

Genes (52): ADISSP, AP1G2, ARHGEF2, ASPSCR1, ATL3, BCR, BIN2, CD14, CSDE1, CYTH1, DCK, DDX20, FCF1, GMPS, GNPAT, HINT1, HSF1, HSPD1, INTS15, IRF2BP1, IRF2BP2, IRF2BPL, KDM3B, LRRK2, LYPLA1, MADD, MED25, MEPCE, MRPS18A, MTG2, MTNAP1, MYO1F, NCAPH2, OPA1, OSBPL3, PIK3C2A, PML, PROSER1, PTBP3, PXN, RAD50, RAP1GDS1, RELB, RHOA, RHOC, RIF1, SORL1, TCP1, TMCO4, TYK2, U2SURP, ZDHHC7
Column: EMS178742-supplement-Proteomics_Table_1.pdf-74-PIK3CD

Genes (52): ALDOA, ALDOC, ASPSCR1, BAZ2A, CCT8, CLTC, CMAS, DCAF1, DST, EEF2, EFR3A, EXOC4, FARSA, IL18, INTS14, KAT6A, KAT6B, KDM2A, KMT2D, LYN, MACF1, MAN2C1, MAP2K4, MAP2K6, MIA3, MRPL14, NAPRT, NBN, NUP88, NUP93, OAS3, PABPC1, PDK2, PLEC, PPP1R7, PRDX5, PSMD7, RABGEF1, RAI1, RASSF4, RFC4, RIOK3, RNH1, RPP38, SMARCA2, SP140, SP140L, STAT4, STOML2, TARS2, TDRD7, TP53BP1
Column: EMS178742-supplement-Proteomics_Table_1.pdf-75-SRSF9

Genes (53): AAK1, ABCF1, ARID1B, ARPC3, ARRB1, BACH1, BAG6, BMP2K, BPGM, CCT8, CNP, CSDE1, DPM3, DTX3L, EIF2S2, EIF5, EIF5B, EPB41L2, EWSR1, FGD3, GAK, GTF3C2, HEATR5B, IKZF1, MIPEP, MYH10, NUP155, OSBPL8, PANK4, PBRM1, PDS5A, POLR1G, PPAT, PPP4R1, PXN, RABGAP1L, RANGAP1, RBL2, SFSWAP, SLC27A1, SLC30A1, SZT2, THNSL1, THOP1, TKFC, TNKS2, TOP2B, TRAPPC1, TRMT2A, UBE2D2, WNK1, ZBTB7B, ZDHHC13
Column: EMS178742-supplement-Proteomics_Table_1.pdf-76-UBXN2B

Genes (52): ACAD9, ADO, AGAP2, AHNAK, ALKBH4, ALOX5, ARPC1A, BCAT2, C1orf174, CBX5, CEP63, CMAS, CSDE1, CYBB, DAXX, EDC3, FNBP1, FTO, GAPVD1, HERPUD1, IRF5, KANK3, KDM4B, LIPT1, LST1, MCL1, MDH2, MMS22L, MRPL37, PDCD11, PDS5A, PISD, PPP1CA, PPP1CB, PRF1, PRKDC, PXK, RNASEL, SDAD1, SELPLG, SETD2, SETX, SKP1, SPOP, SSH2, STIM2, SYNE2, TFAP4, USP4, WDR37, ZAP70, ZDHHC18
Column: EMS178742-supplement-Proteomics_Table_1.pdf-78-DDX1

Genes (52): ACAA1, AFG2B, AKAP17A, ARHGEF1, ARHGEF40, BAZ1B, BIRC6, BRD1, CCT2, CDKAL1, CHERP, CKB, CPNE3, EFL1, EPB41, FLNB, GMFB, GPCPD1, GTF2B, HEATR1, KLHL36, LTN1, MAP7D3, MEPCE, NCAPH, NOL9, NOXA1, OAS2, OGA, PCNA, PHF1, PHF3, PLEC, PRDM2, RBMS1, RNF213, RNPEP, RPAP2, SASH3, SNRNP200, SP110, SPRYD3, SSC5D, STAT3, STAT6, THOP1, TMEM209, TUBGCP3, UBE3C, VAT1, VPS8, WDR75
Column: EMS178742-supplement-Proteomics_Table_1.pdf-79-SEPT9

Genes (54): AKT2, ALDH16A1, ATP6V1C1, BABAM2, CCT6A, CDKN2AIP, CHML, CMAS, CNOT10, CTSC, CUL9, DSTN, EIF6, FARS2, GABPA, GBP3, GLTP, GSTZ1, IFI35, JAK1, LPXN, MOV10, NFKB1, PDLIM2, PDXDC1, PLEKHF2, PML, PRDM10, PRPF18, PRPF6, RAD1, RAD50, RAI1, RAP1GAP2, RARS1, RDH13, REL, RPL10, SEC24B, SETX, SPATA13, SPTAN1, STAG2, TAOK1, TAOK3, TAP2, TNFAIP2, TPMT, TRAFD1, TRIP12, USP7, VDAC1, VIRMA, ZC3HAV1
Column: EMS178742-supplement-Proteomics_Table_1.pdf-80-CBR1

Genes (53): ACAP1, ACSL5, ALDH9A1, AP3M1, APBA2, ARHGEF7, ASXL1, CADPS2, CDA, CLIC4, CNTRL, CPTP, CTCF, DOCK8, EFTUD2, FKBP8, FYCO1, HGS, HSPH1, INF2, LAS1L, LRCH1, LRCH3, MALT1, MYH9, NLRX1, NMNAT3, NR3C2, OSBPL1A, PEX7, PLAA, PSMC4, PTPN12, PTPN6, RASA3, RASGRP4, RETSAT, SENP5, SETD1A, SLC25A24, SLC30A1, SMARCA2, SPTLC1, TLN1, TNS3, TRMT1L, UBE2O, UBR4, UHRF2, UPF2, USP48, VPS13C, WDR33
Column: EMS178742-supplement-Proteomics_Table_1.pdf-82-PPP1R3E

Genes (54): AAK1, ADD1, C14orf93, CAPG, CBFB, CLASP1, CLASP2, CNOT1, CTBP1, DNMT3A, ECI2, EEA1, ELMO2, EPC1, FNBP1, GIGYF1, GMIP, GNB1, HCK, ILKAP, IPO4, KMT2B, LUC7L3, MCM6, MFN1, MPRIP, MTCH2, MYD88, NBAS, NBEAL2, NFATC2IP, NUP214, PAFAH1B2, PAIP1, PDXDC1, PGLS, PHF1, PHKA2, PPM1M, PPP4R1, RAB8B, RANBP10, RANBP2, RFLNB, RNF2, RNMT, RRBP1, SAMHD1, SNX6, SPG21, SSU72, TRIM25, ZNF185, ZNF501
Column: EMS178742-supplement-Proteomics_Table_1.pdf-85-HK3

Genes (54): ACSL5, ACSS1, AGPS, AGTPBP1, ALDH16A1, ALPK1, BABAM2, BDH1, BUD13, C19orf25, CBL, CISD3, COPB1, CRELD1, DDX39B, DGKA, EHMT2, EIF3H, EPB41, EPPK1, FGD3, GTF2B, ILF3, ISOC2, KLF4, LARP7, LMNB1, MACF1, METTL13, MTMR6, MTREX, NAP1L1, NELFB, PLEK, PNKP, POLR2B, RAB3GAP1, RABGAP1, RASA3, RNF213, RTTN, SCFD1, SGPP1, SIRAL1, SPG11, SUCLA2, TAGLN2, TARDBP, TASOR, TFIP11, USP48, VPS54, WDFY1, ZMYM4
Column: EMS178742-supplement-Proteomics_Table_1.pdf-86-FAM65A

Genes (51): ADAR, ALDH18A1, ANKRD44, ATF7IP, BAZ2A, CAMKK2, CASP1, CDC42EP4, CELF1, CELF2, CRACD, CUL2, DCAF10, DIP2A, EIF5B, FBXO30, GTF2I, HMGCL, IVNS1ABP, LNPEP, MROH1, MRPL10, NAA15, NAA16, NUP160, PDHA1, PGGT1B, PLCG1, PNPLA6, POLR2B, PTPN6, RAB29, RASGRP2, RIPK2, RNF25, ROCK2, RPS3, RPS6KA2, SCLY, SHTN1, SPTAN1, TAGLN2, TGFB1I1, THNSL1, TLN1, TRAP1, VCL, VEZT, ZC3H4, ZCCHC8, ZFYVE27
Column: EMS178742-supplement-Proteomics_Table_1.pdf-87-DBNL

Genes (53): AGL, AP3M1, CARD11, CHD1L, CNOT2, CUTC, CX3CR1, DCK, DNAJC14, DPYD, EIF2B3, FNIP1, GCN1, GRSF1, HIBCH, KHNYN, KLHL36, LAS1L, LAT2, LSM7, MAML2, MAP4K1, MCMBP, MED16, MEMO1, MIPEP, MPP1, NAA30, NKTR, NUMA1, OTULIN, PARP1, PBRM1, PNKP, PTPN2, RFC3, RNF34, SAC3D1, SCP2, SENP2, SLK, SUGT1, SUPT20H, SURF6, SUZ12, SYNE1, TBC1D9B, TRA2A, TRIM21, UBR4, WDR11, ZMYND8, ZNF668
Column: EMS178742-supplement-Proteomics_Table_1.pdf-88-ORC3

Paper: PMC7614775 (part 4 of 6)
